Source: Rummagene, which extracts columns of genes from supplementary tables. Genes are given as human symbols even where the study used another organism, and not in the table's order.

Genes (448): ABT1, ACAP2, ACTR2, ACTR3, ADD3, AHNAK, ALDOA, ANKRD44, ANXA2R, APBB1IP, ARAP2, ARF6, ARHGAP15, ARHGAP25, ARHGAP30, ARHGDIB, ARID1B, ARIH1, ARL6IP1, ARMC10, ARPC1B, ASF1A, ASH1L, ATAD1, ATG2A, ATM, ATP2B1, ATP2B4, ATP6V0C, ATRX, BAZ1B, BBLN, BCAS2, BCL11B, BIN2, BPTF, BRD2, BTF3, BTG2, BTN3A2, C16orf54, C18orf32, C19orf53, CAMK2D, CANX, CAPZA1, CASP4, CAST, CCAR1, CCDC59, CCDC88C, CCNL1, CCR2, CD164, CD40LG, CD5, CD55, CD69, CD7, CD74, CDC25B, CDC42EP3, CEBPD, CELF1, CELF2, CEP350, CHCHD2, CHD2, CIRBP, CISH, CITED2, CLDND1, CLEC2B, COG5, COTL1, COX4I1, COX6A1, CREBZF, CREM, CRIP1, CSNK2B, CSRNP1, CST7, CTCF, CXCR4, CXXC5, CYTIP, DDIT4, DDX17, DENND2D, DENND4C, DHX36, DNAJB1, DNAJB6, DOCK11, DOCK8, DOK2, DPP4, DPYD, DUSP2, DYNLL1, DYNLT1, ECH1, EDEM3, EDF1, EEF1A1, EEF1B2, EEF1D, EEF1G, EEF2, EIF1, EIF3A, EIF3F, EIF3G, EIF3H, EIF3I, EIF3K, EIF3L, EIF5A, EMD, EOMES, ERBIN, ERGIC2, ERN1, ETS1, FAU, FMNL1, FNTA, FOS, FOSL2, FTH1, FTL, FXYD5, FYB1, G3BP2, GADD45B, GAPDH, GIMAP2, GIMAP4, GIMAP5, GIMAP6, GIMAP7, GLG1, GNLY, GON4L, GPATCH8, GPBP1, GPR171, GPR183, GPRIN3, GRAMD1A, GSTP1, GTF3A, GTF3C1, GTPBP6, GUK1, GZMB, GZMH, H1-10, H1-4, H3-3B, H4C3, HERPUD1, HIGD2A, HNRNPA1, HNRNPA2B1, HNRNPAB, HNRNPDL, HNRNPF, HNRNPU, HOPX, ID2, IER2, IFI16, IFITM1, IFITM2, IKZF1, IKZF2, IKZF3, IL2RG, IL7R, INPP4A, INPP4B, IQGAP2, IRF1, ISCA1, ISG20, ITGA4, ITGA6, IVNS1ABP, JAKMIP1, JMJD1C, JUN, JUNB, KCNA3, KDM5A, KHDRBS1, KLF12, KLF3, KLF6, KLRG1, KMT2A, KMT2C, KRIT1, LAPTM5, LARS1, LBH, LCP2, LDHA, LEPROTL1, LGALS3, LITAF, LNPEP, LPCAT1, LUC7L3, LY6E, LYZ, MACF1, MAP3K8, MAPK1, MAPK1IP1L, MAT2A, MAT2B, MBNL1, MCL1, MDFIC, MDH2, MGAT4A, MRFAP1L1, MRPL10, MRPL11, MRPL54, MRPL55, MRPS24, MT1X, MT2A, MTA2, MTFP1, MTR, MTRFR, MYADM, MYBL1, MYC, MYCBP2, MYLIP, N4BP2L2, NAA10, NACA, NCBP2AS2, NDUFA13, NDUFS5, NEK7, NFE2L2, NFKBIA, NIN, NIPBL, NKG7, NKTR, NME2, NPEPPS, NR4A2, NRIP1, NSA2, NSD1, NUCKS1, OFD1, OGA, OGT, OSBPL8, OSER1, PAK2, PBRM1, PCBP1, PCF11, PCGF5, PCM1, PDCD7, PDE4B, PDE4D, PDE7A, PER1, PFDN5, PHF14, PHF3, PHYKPL, PIK3R1, PIM1, PLAC8, PNRC1, PPDPF, PPP1R10, PPP1R15A, PPP2R5C, PPP3CC, PPP4R3A, PPP4R3B, PRDM1, PRKACB, PRPF38B, PRRC2C, PSMB6, PSME1, PTGDR, PTP4A2, PTPN6, PTPRA, PTPRC, PTPRCAP, PYHIN1, RAB5C, RABAC1, RACK1, RAD23B, RBBP6, RBL2, RBM25, RBM39, RBM8A, RCC1, RESF1, RGS2, RHOC, RIF1, RIPOR2, RNASEK, RNPC3, ROCK1, RORA, RORC, RSRP1, RUNX3, RWDD1, S100A11, S1PR1, SAMHD1, SAP18, SARAF, SCAF11, SCAND1, SDHB, SEC22B, SELENOK, SENP6, SERINC1, SERP1, SET, SETD5, SETX, SF3A2, SF3B6, SFPQ, SH2D2A, SIVA1, SLA2, SLAMF1, SLC25A6, SLC2A3, SLC38A2, SLC3A2, SLC4A10, SLC7A6, SLFN5, SMARCA5, SMDT1, SMG1, SNAI3, SNRPD2, SNRPN, SNX3, SOCS3, SPEN, SPOCK2, SPON2, SPTAN1, SRGN, SRRM2, SRSF1, SRSF11, SRSF7, SRSF9, SSR4, ST3GAL1, STK10, STK17A, STK4, STT3B, SYNCRIP, SYNE2, SYTL3, TAF15, TC2N, TCF7, TENT5C, TGFBR2, TIA1, TLE4, TMEM106B, TMEM165, TNFAIP3, TNFRSF14, TNIK, TNKS2, TNRC6C, TOB1, TPT1, TRAF3IP3, TRAF5, TRAPPC2L, TRAT1, TRIM44, TRIM56, TRIP11, TSPO, TTC14, TTC3, TUBA1A, TUBB, TYROBP, UBB, UBE2V1, UBE3A, UBN1, UBQLN2, UCP2, UQCRFS1, USP8, UTRN, VCL, VPS13A, VPS37B, WNK1, WSB1, YLPM1, YPEL5, YTHDC1, YWHAH, YY1, ZBTB38, ZBTB7A, ZC3HAV1, ZFC3H1, ZFP36, ZFP36L2, ZNF292, ZNF394, ZNF638, ZNRD2, ZRANB2
Column: 42003_2023_5420_MOESM7_ESM.xlsx-DEGs_in_CD8_MAIT-Unnamed_6
Caption: saw similar trends in T cell subsets composition between the multi-omics dataset, including decreased CD**4**  Supplementary Data 4

Genes (309): AASDHPPT, ABT1, ACTN1, ACTR3, AIF1, AIP, ALDOA, ANKRD44, ANXA1, APBB1IP, APH1A, APRT, ARF6, ARID4B, ARL2, ARL6IP1, ARPC1B, ARRB2, ASF1A, ASH1L, ATF7IP2, ATM, ATP5F1D, ATP5MC2, ATP5ME, ATRX, BBLN, BCL11B, BIN1, BIN2, BORCS7, BPTF, BRD2, BTF3, BTG1, BTG2, BTN3A2, C11orf98, C14orf119, CALR, CAPZA1, CCDC88C, CCR7, CD164, CD5, CD55, CD69, CD7, CD8B2, CD96, CDC40, CDKN2D, CENPK, CEP350, CHD2, CHD3, CHMP7, CHORDC1, CIRBP, CLEC2D, CNN2, CRIP1, CRTAM, CSNK2B, CTSW, DDIT4, DDX17, DDX24, DDX5, DENND2D, DENND4C, DHX36, DNAJA1, DNAJB1, DNAJC4, DOCK8, DUSP1, DUSP2, DYNLL1, ECH1, EDF1, EEF1D, EEF1G, EEF2, EIF1, EIF1B, EIF3D, EIF3F, EIF3G, EIF4H, EIF5A, ELF1, ERGIC2, ETS1, EVI2A, EVI2B, FAM107B, FGFR1OP2, FLNA, FLT3LG, FMNL1, FNBP4, FTH1, FTL, FXYD5, G3BP1, GABARAP, GADD45B, GAPDH, GIMAP2, GIMAP4, GIMAP7, GPBP1, GPR174, GPSM3, GRAMD1A, GSPT1, GTF2I, GTF3A, GUK1, GYPC, H1-10, H3-3B, HACD3, HIGD2A, HNRNPAB, HNRNPDL, HNRNPU, HSP90AA1, HSPH1, IER2, IFITM1, IFITM2, IL2RG, IL7R, INO80E, INPP4A, IRF1, ITGA4, ITGA6, ITSN2, IVNS1ABP, JMJD1C, JUNB, KHDRBS1, KLF6, KMT2A, KRAS, KRIT1, KXD1, LAPTM4A, LAPTM5, LBR, LCLAT1, LIX1L, LNPEP, LRRN3, LSP1, LTB, LUC7L2, LUC7L3, LY6E, LYZ, MAL, MALT1, MAML2, MDH2, MDM4, MGAT4A, MICOS10, MOAP1, MPLKIP, MRPS24, MT1X, MT2A, MTR, MYCBP2, MYLIP, N4BP2L2, NAA10, NACA, NAP1L1, NBPF19, NCBP2AS2, NDUFA13, NDUFB9, NFKBIA, NIPBL, NKTR, NME2, NOG, NOP10, NPEPPS, NSA2, OGT, OSER1, PAXX, PCBP1, PCED1B, PCGF5, PCM1, PDCD5, PDCD7, PDE7A, PDS5A, PHF14, PHF3, PHYKPL, PIM1, PIM2, PKM, PLP2, PLSCR3, PPDPF, PPIB, PPM1K, PPP1CB, PPP1R2, PRKACB, PSME1, PSME2, PTP4A2, PTPRC, PTPRCAP, PURA, RAB5C, RAB5IF, RABAC1, RAC2, RACK1, RAD23B, RALY, RASGRP1, RASSF3, RBL2, RBM39, RCC1, RESF1, RETREG1, RGCC, RGS10, RIC1, RNASEK, RNPC3, RSRP1, S100A4, S100A6, S100B, SACM1L, SAP18, SBDS, SCAND1, SEC22B, SERPINB9, SET, SETX, SF3A2, SFPQ, SLC25A5, SLC25A6, SLC2A3, SLC38A1, SLFN5, SMAP2, SMCHD1, SMDT1, SMG1, SNRPN, SOD1, SRSF1, SRSF11, SRSF5, STIM2, STK17A, STT3B, TAF15, TAF7, TAGLN2, TC2N, TGFBR2, TKT, TLE4, TMEM106B, TMEM165, TNKS2, TOB1, TRAPPC5, TRIM44, TRIM56, TTC14, TXN, TXNIP, UBE2V1, UBE4A, UBXN1, UBXN4, UQCRFS1, USP14, VIM, WAS, WNK1, WSB1, XBP1, ZFP36, ZFP36L2, ZNF101, ZNF292, ZNF638, ZRANB2
Column: 42003_2023_5420_MOESM7_ESM.xlsx-DEGs_in_CD8_NAIVE-Unnamed_6
Caption: saw similar trends in T cell subsets composition between the multi-omics dataset, including decreased CD**4**  Supplementary Data 4

Genes (238): ABRACL, ABT1, ACTR3, AIF1, ALDOA, ALOX5AP, ANXA1, ANXA2, ARF4, ARF6, ARID5A, ARL6IP1, ARL6IP5, ARPC1B, ASF1A, ATP2B1, BCAS2, BIN2, BIRC3, BORCS7, BRD2, BTG1, BTG2, BTN3A2, C11orf98, C14orf119, C16orf54, CAPZA1, CCDC59, CCNDBP1, CD2, CD53, CD55, CD69, CD7, CD82, CDC40, CDC42EP3, CDK2AP2, CDKN1B, CDKN2D, CEP350, CHCHD3, CIRBP, CISH, CLDND1, CRIP1, CSNK2B, CXCR3, CXCR4, DDIT4, DDX17, DENND2D, DNAJB1, DUSP2, DYNLL1, DYNLT1, ECH1, EEF1B2, EEF1G, EGLN2, EIF1, EIF5A, EOMES, ERGIC2, FAM219B, FGFR1OP2, FLT3LG, FTH1, G3BP2, GADD45B, GATA3, GIMAP2, GIMAP4, GIMAP5, GIMAP6, GIMAP7, GLIPR1, GPR171, GPR183, GTF3A, GYPC, GZMA, GZMK, H1-4, H3-3B, HLA-B, HLA-C, HLA-DPB1, HLA-DRB5, HMGN4, HNRNPA0, HNRNPDL, HNRNPF, HSPA1A, ID3, IER2, IFI16, IFITM1, IFITM2, IL2RG, IL7R, ILK, INPP4B, IRF1, IRF2BP2, ITGB1, JUN, JUNB, KLF2, KLF3, KLF6, KLRG1, LEPROTL1, LITAF, LPAR6, LUC7L3, LYZ, MACF1, MAD1L1, MAL, MAPK1IP1L, MAT2B, MDFIC, MED10, MGAT4A, MID1IP1, MOAP1, MRPL42, MRPL54, MRPS24, MT1X, MT2A, MTFP1, MYADM, N4BP2L2, NAA10, NACA, NCBP2AS2, NDUFA13, NDUFA9, NDUFC2, NEK7, NFKBIA, NME2, NOP10, NOSIP, NPDC1, NR4A2, NSA2, NUCB2, OSER1, PABPC1, PASK, PCED1B, PCGF5, PDE3B, PDE4B, PDE4D, PHF14, PIK3R1, PLSCR3, PNP, PPP1R15A, PRDX3, PRF1, PSMA1, PSMA5, PSMC6, PTP4A1, PTPRC, PTPRCAP, RAB10, RAB5C, RABAC1, RACK1, RBM3, RBM38, RBM4, RBMX, RCC1, RESF1, RGCC, RGS10, RNASEK, RNF125, RSRP1, S100A11, S1PR4, SAP18, SARAF, SBDS, SCAF11, SCAND1, SERPINB9, SF3A2, SH3YL1, SIT1, SLA, SLAMF1, SLC2A3, SLFN5, SMDT1, SOCS3, SPN, SRSF1, SRSF10, SRSF11, ST13, STING1, STK17A, STOM, STXBP2, SUMO3, TAGAP, TC2N, TCEA3, THOC3, TIPE2, TLE5, TMBIM4, TMCO1, TMEM106B, TMEM165, TMEM35B, TNFAIP3, TNFSF10, TRAPPC5, TRAT1, UBE2V1, UQCRFS1, VPS35, WNK1, WSB1, ZFP36, ZFP36L2, ZNF331, ZNF394
Column: 42003_2023_5420_MOESM7_ESM.xlsx-DEGs_in_CD8_TCM-Unnamed_6
Caption: saw similar trends in T cell subsets composition between the multi-omics dataset, including decreased CD**4**  Supplementary Data 4

Genes (246): ABRACL, ACTB, ACTR3, ANXA6, APBB1IP, ARHGAP25, ARHGAP30, ARID5B, ARL4C, ARL6IP1, ARL6IP5, ARPC1B, ASF1A, ATAD1, ATG2A, BATF, BCAS2, BTF3, BTG2, BTN3A2, C14orf119, C16orf54, CALM2, CASP1, CCDC59, CCL4L2, CD164, CD2, CD27, CD300A, CD3D, CD53, CD55, CD69, CD7, CDC42EP3, CDK2AP2, CDKN1B, CEMIP2, CIRBP, CISH, CMC1, CREM, CRIP1, CSK, CSNK2B, CTSC, CX3CR1, CXCR3, CXCR4, CYTIP, DDIT4, DDX17, DDX6, DENND2D, DNAJB1, DNAJB6, DUSP2, DYNLL1, DYNLT1, EEF1A1, EEF1B2, EEF1G, EEF2, EIF1, EIF3H, EIF5A, EMD, EML4, EOMES, ERGIC2, FAU, FCRL3, FGFBP2, FGR, FKBP5, FLNA, FOSL2, FTH1, FTL, G3BP2, GABARAPL1, GADD45B, GAPDH, GIMAP2, GIMAP4, GIMAP5, GIMAP6, GIMAP7, GNLY, GPR174, GPR183, GYPC, GZMA, GZMB, GZMK, H1-4, H3-3B, HERPUD1, HLA-C, HLA-DQA2, HLA-DQB1, HLA-DRB5, HNRNPA1, HNRNPAB, HNRNPF, ICAM2, ID2, IER2, IFI16, IFITM1, IFITM2, IKZF3, IL2RG, IL7R, INPP4B, IRF1, ISCA1, ISG20, ITM2A, JUN, JUNB, KLF3, KLF6, KLRB1, KLRF1, KRAS, LAIR1, LAIR2, LBR, LEPROTL1, LITAF, MAP3K8, MAPK1IP1L, MAT2B, MGAT4A, MPLKIP, MRPL10, MRPL54, MRPS24, MT1X, MT2A, MTFP1, MYADM, N4BP2L2, NAA10, NACA, NCBP2AS2, NEK7, NFKBIA, NHERF1, NME2, NOP10, NR4A2, NSA2, NSG1, ORMDL1, OSER1, P2RY8, PCGF5, PDE3B, PDE4B, PDE4D, PIK3R1, PIM1, PLEK, PLEKHF1, PLSCR3, PNP, PPDPF, PPP1R15A, PPP1R18, PRDX1, PRDX3, PRKACB, PSMA1, PSMA5, PSMC6, PTGDR, PTP4A1, PTPN6, PTPRC, PTPRCAP, PYHIN1, RAB5C, RABAC1, RACK1, RCC1, RESF1, RNASEK, RNF125, RPA2, RTN4, RUNX3, S100A11, S1PR1, S1PR4, SARAF, SASH3, SBDS, SCAND1, SEC22B, SELENOK, SH2D1A, SH2D2A, SIT1, SLA2, SLAMF6, SLC25A6, SLC2A3, SLFN5, SMDT1, SPOCK2, SRGN, SRP9, SRSF1, STARD3NL, STK17A, STK17B, SYAP1, SYTL3, TAGAP, TENT5C, TIGIT, TMCO1, TMEM35B, TNFAIP3, TOB1, TPT1, TRAF3IP3, TRAT1, TUBA1A, TUBB, TXNIP, UBE2V1, UQCRFS1, VPS35, VPS37B, WSB1, XBP1, XCL1, YPEL5, YWHAH, ZFAND2A, ZFP36, ZFP36L2
Column: 42003_2023_5420_MOESM7_ESM.xlsx-DEGs_in_CD8_TEM-Unnamed_6
Caption: saw similar trends in T cell subsets composition between the multi-omics dataset, including decreased CD**4**  Supplementary Data 4

Genes (399): ABHD3, ABRACL, ACAA2, ACLY, ACSL3, ADGRG1, ALOX5AP, ANKHD1, ANKRD13C, ANTKMT, ANXA2, ANXA7, ARF3, ARHGAP25, ARHGEF2, ARL1, ARL6IP1, ARL6IP6, ARPC1B, ARPC4, ARPP19, ASAH1, ASXL2, ATAD1, ATM, ATP2B1, ATP2B4, ATP5F1E, ATP5MJ, ATP5MK, ATP6V0C, BABAM2, BBLN, BCL2, BIN1, BIN2, BLCAP, BORCS7, BTF3L4, C11orf98, C16orf54, C18orf32, CALM2, CAPRIN1, CAPZA1, CASP8, CBX3, CCDC91, CCL4L2, CCL5, CCR5, CD160, CD164, CD27, CD28, CD300A, CD3G, CD44, CD48, CD7, CD82, CD8A, CD8B, CD8B2, CDC42, CDKN2D, CELF1, CERS2, CHD2, CHMP4A, CLIC3, CLSTN3, CMPK2, CNN2, CNPY3, COMMD7, CORO1B, COTL1, COX5A, COX5B, CPNE2, CRIP1, CSDE1, CSNK2B, CTSC, CTSW, CXCR3, CXCR6, CYBA, DCAF6, DCPS, DDIT4, DDOST, DENND2D, DENND4C, DHX36, DOCK10, DPAGT1, DTD1, DUSP2, DUT, DYRK2, ECH1, EEF1E1, EEF1G, EFHD2, EGLN2, EI24, EIF4E, EIF5A, ELF1, EMB, EMD, EPM2AIP1, ERAP2, ERN1, ERVK3-1, EXOG, FADD, FAU, FCRL6, FGFBP2, FGFR1OP2, FGR, FOXN2, GBP5, GCLM, GDI1, GID8, GIMAP4, GIMAP7, GLT8D1, GMIP, GOLGA5, GPR174, GPR183, GRHPR, GSK3B, GSTP1, GTF2I, GTPBP8, GZMA, GZMH, GZMK, GZMM, H3-3B, H4C3, HERC5, HERPUD2, HEXA, HIGD1A, HLA-DPA1, HLA-DPB1, HLA-DQA2, HLA-DQB1, HLA-DRB1, HMGN1, HNRNPD, HNRNPH1, HNRNPLL, HSD17B7, HSPD1, IER2, IFI16, IFIT1, IFITM1, IFITM2, IFITM3, IFNGR1, IFT25, IL2RG, IL7R, INPP4A, INPP5D, IRF1, ITGB1, JUN, JUNB, KLF2, KLF6, KLRB1, KLRD1, KLRF1, KMT5B, KXD1, LAIR1, LAIR2, LAPTM5, LAT, LDLRAP1, LITAF, LRPPRC, LTB, LUC7L3, LYAR, LYSMD2, MACF1, MAF, MAP3K8, MBNL1, MBP, MDH2, MDM4, MED10, MFSD1, MICOS10, MRPL10, MRPL50, MRPS24, MT2A, MYCBP2, MYL12A, N4BP2L2, NAA10, NCBP2AS2, NCK1, NCOA3, NDUFA11, NDUFA13, NDUFA3, NDUFA6, NDUFA9, NDUFB1, NDUFB8, NDUFC2, NGRN, NKG7, NME2, NMT1, NPC1, NPDC1, NPTN, NSF, OAS3, ODC1, OGT, PA2G4, PARP8, PCBP1, PCBP2, PCF11, PCIF1, PDE4D, PIK3C3, PIK3R1, PIP4K2A, PLAAT4, PLCG1, PLP2, PMS2, PMVK, POLR2J, POLR3K, POMP, PPDPF, PPP1R15A, PPP1R7, PPP1R9B, PPP2CA, PRKCSH, PRR14, PRR5, PRR5L, PRSS23, PSMA1, PSMA2, PSMC1, PSME2, PTGDR, PTGER2, PTPN4, PTPRCAP, PTTG1, RAB14, RAB5C, RABAC1, RABEP1, RAC1, RAP2B, RAPGEF6, RASA3, RASGRP1, RBL2, RBM23, RBM3, RBM4, RBM8A, RBMX, RCC1, REEP5, RELA, RESF1, RGS1, RHOC, RIGI, RING1, RNASEK, RNF114, RNF220, RNGTT, RRN3, RWDD1, S100A11, S100A4, S1PR1, S1PR5, SAP18, SARAF, SARNP, SCYL2, SDHAF2, SDHD, SEC63, SEL1L3, SENP6, SF1, SF3B2, SF3B3, SH2D1A, SH2D2A, SHISA5, SIRAL2, SLA2, SLAMF6, SLC25A24, SLC38A10, SLFN5, SMAP2, SMARCB1, SMC6, SMCHD1, SON, SORL1, SPSB3, SQOR, SREK1IP1, SRPRB, SRSF1, SRSF10, SRSF2, SRSF4, STAT2, STXBP2, SYNE2, SYS1, SYTL2, SYTL3, TAB2, TAGAP, TC2N, TES, THEMIS2, TIA1, TIGAR, TM9SF3, TMBIM4, TMCO1, TMEM116, TMEM123, TMEM14B, TMEM60, TMX1, TNFSF10, TOB1, TRAM1, TRAPPC8, TRIM5, TRMT10C, TRMT112, TSC22D4, TTC16, TUBA1A, TUBB, TXNIP, U2AF1, UBE2E1, UBE2V1, UBE4A, UBQLN1, UBQLN2, UQCR11, UQCRFS1, USF2, USP16, VNN2, WAS, WASHC1, WDR37, XCL1, XCL2, YIPF4, ZEB2, ZFP36, ZFP36L2, ZNF33A, ZNF480, ZNF580, ZNF791, ZPR1
Column: 42003_2023_5420_MOESM7_ESM.xlsx-DEGs_in_CD8_TEX-Unnamed_6
Caption: saw similar trends in T cell subsets composition between the multi-omics dataset, including decreased CD**4**  Supplementary Data 4

Genes (144): ABHD17A, ABRACL, ACAA2, ACTR3, ADRB2, ARHGAP25, ARL6IP1, ARPC1B, ASF1A, BIN2, BORCS7, C11orf98, CAST, CCDC59, CCDC88C, CCL4L2, CD2, CD55, CD7, CD74, CEMIP2, CISH, CLEC2D, CMC1, CPQ, CRIP1, CSNK2B, CTDSP1, CTSC, CX3CR1, CXCR4, CYBA, DDIT4, DDX17, DENND2D, DHX36, DNAJB1, DTD1, DUSP2, DYNLL1, ECH1, EEF1G, EOMES, FCGR3A, FMNL1, GADD45B, GIMAP4, GIMAP6, GIMAP7, GNLY, GYPC, H1-4, H4C3, HERPUD1, HLA-DQA1, HLA-DQB1, HLA-DRA, HLA-DRB5, IFITM1, IFITM2, IFITM3, IL2RG, IL7R, IRF1, ISG20, JUNB, KHDRBS1, KIR3DL1, KIR3DL2, KLF10, KLF2, KLF6, LAIR1, LPCAT1, MAP3K8, MAP7D1, MMP24OS, MRPS24, MT1X, MT2A, MTFP1, MYBL1, MYOM2, N4BP2L2, NAA10, NCBP2AS2, NCR3, NDUFA13, NDUFA3, NDUFC2, NFATC2, NFKBIA, NINJ1, NME2, NME4, NPTN, ODC1, PATL2, PCBP1, PCGF5, PIK3R1, PIM1, PLEK, PLEKHF1, PLSCR3, PNRC1, PPP3R1, PRDM1, PRR5, PSMA1, PTP4A2, PTPRCAP, PYHIN1, RAB5C, RBM4, RCC1, RHOC, RNASEK, S100A11, S1PR1, S1PR4, SARNP, SFPQ, SH2D2A, SIT1, SLA2, SPN, SRSF1, SRSF9, STARD3NL, STK17A, STUB1, SYTL3, TBX21, TMBIM4, TMEM35B, TNFAIP3, TRIR, TYROBP, UBE2V1, XBP1, XCL1, YWHAH, ZFP36
Column: 42003_2023_5420_MOESM7_ESM.xlsx-DEGs_in_CD8_TREG-Unnamed_6
Caption: saw similar trends in T cell subsets composition between the multi-omics dataset, including decreased CD**4**  Supplementary Data 4

Genes (1301): A1BG, AAMP, ABCA1, ABCC3, ABHD3, ABI3, ABRACL, ABTB1, ACAA1, ACAA2, ACAP1, ACO2, ACP2, ACSL1, ACTB, ACTN1, ACTR3, ADA, ADAM15, ADAM8, ADAP2, ADGRE1, ADGRE2, ADGRE3, ADGRE5, ADISSP, ADK, AGFG1, AGO4, AGTPBP1, AGTRAP, AHCY, AHNAK, AHR, AIF1, AIG1, AKNA, ALDH16A1, ALDH1A1, ALDH2, ALDH3B1, ALDOA, ALKBH7, ALOX5AP, AMPD2, ANAPC15, ANPEP, ANXA1, ANXA2, ANXA4, ANXA5, ANXA6, AP1M1, AP1S2, AP2A1, AP2S1, APAF1, APH1B, APLP2, APOBEC3A, APOBEC3C, APOBEC3G, APOBR, APP, APRT, AQP9, ARAP1, ARAP2, ARF5, ARFGAP3, ARHGAP1, ARHGAP26, ARHGAP27, ARHGDIB, ARHGEF1, ARHGEF40, ARL4A, ARL6IP1, ARL6IP4, ARL6IP5, ARMCX6, ARMH1, ARPC1B, ARPC2, ARPC4, ARPC5, ARRB1, ASAH1, ASGR1, ASGR2, ATF3, ATG3, ATG7, ATP1A1, ATP1B3, ATP5F1B, ATP5F1D, ATP5F1E, ATP5MC2, ATP5MC3, ATP5ME, ATP5MG, ATP5MJ, ATP6V0A1, ATP6V0C, ATP6V0E1, ATP6V1A, ATP6V1F, B2M, B4GALT1, BATF3, BAZ2B, BBLN, BCAP31, BCAT1, BCL2A1, BCL3, BEST1, BHLHE40, BID, BIN2, BLVRB, BNIP3L, BRD2, BST1, BST2, BTF3, BTG2, BTK, C11orf21, C11orf98, C12orf57, C18orf32, C1QA, C1QB, C3AR1, C5AR1, C9orf72, C9orf78, CACNA2D4, CACUL1, CACYBP, CALHM2, CALHM6, CALM1, CALM2, CALML4, CALR, CAMK1, CAMTA1, CAP1, CAPG, CAPZA1, CAPZA2, CAPZB, CARD19, CARS2, CASP1, CASP3, CASP5, CAST, CAT, CATSPER1, CBL, CCDC12, CCDC159, CCDC88A, CCDC88B, CCDC88C, CCDC90B, CCL3, CCL3L1, CCL4, CCL4L2, CCL5, CCM2, CCND3, CCNL1, CCNY, CCR1, CCR2, CCT5, CD14, CD163, CD1D, CD244, CD300A, CD300C, CD300E, CD300LF, CD302, CD33, CD36, CD3E, CD40, CD44, CD47, CD48, CD52, CD53, CD55, CD58, CD68, CD7, CD79B, CD83, CD86, CD93, CD99, CDA, CDADC1, CDC40, CDC42, CDC42EP2, CDC42EP3, CDC42EP4, CDH23, CDIP1, CDK2AP1, CDK2AP2, CDKN1A, CDKN1C, CEACAM3, CEBPB, CEBPD, CEP15, CEPT1, CES1, CFD, CFL1, CFP, CHCHD10, CHCHD5, CHLSN, CHMP4A, CHST15, CHST2, CHST7, CIDEB, CIMAP1B, CIRBP, CKAP4, CKB, CKLF, CKS1B, CLEC12A, CLEC2B, CLEC4A, CLEC4E, CLEC4F, CLEC7A, CLK1, CLMN, CMIP, CMTM3, CMTM6, CNIH4, CNN2, CNPPD1, CNPY3, COMMD6, COMT, CORO1A, CORO1B, COTL1, COX17, COX4I1, COX6C, COX7B, COXFA4, CPD, CPPED1, CPVL, CREB5, CREG1, CRIP1, CRISPLD2, CRTAP, CSF1R, CSF2RA, CSF3R, CSK, CSNK2B, CSRNP1, CST7, CSTA, CSTB, CTDNEP1, CTNNBIP1, CTSC, CTSD, CTSH, CTSL, CUTA, CUX1, CX3CR1, CXCL16, CXCL2, CXCL8, CXCR4, CXXC5, CYBA, CYC1, CYCS, CYFIP2, CYP1B1, CYP27A1, CYRIA, CYTH4, CYTIP, DAPK1, DBF4, DBNL, DCTPP1, DDAH2, DDIT4, DDX17, DDX21, DDX3X, DDX3Y, DEDD2, DEF8, DELE1, DGKD, DGKZ, DMXL2, DNAJA1, DNAJB4, DNAJC4, DNASE2, DNPH1, DOCK2, DOK2, DPYD, DRAP1, DSTN, DUSP1, DUSP2, DUSP3, DUSP5, DUSP6, DYSF, EAF1, EAF2, EEF1A1, EEF1D, EEF1E1, EEF1G, EGR1, EIF1AY, EIF3G, EIF3K, EIF3M, EIF4A2, EIF4E, EIF4E3, EIF4EBP1, EIF5A, ELOB, ELOVL1, EMB, EMILIN2, EML4, EMP3, ENTPD1, EPB41, EPB41L3, EPN1, EPS8, EPSTI1, ERAP2, EREG, ERGIC1, ERP29, ETHE1, ETNK1, ETV6, EVI2A, EVI2B, EVL, EWSR1, EZR, F13A1, FAM110A, FAM111A, FAM162A, FAM32A, FAM89B, FAU, FBP1, FBXL5, FCER1G, FCGR1A, FCGR2B, FCGR3A, FCGR3B, FCGRT, FCN1, FES, FFAR2, FGD2, FGR, FHL3, FKBP1A, FKBP5, FLOT1, FMNL2, FNDC3B, FOLR3, FOS, FOSB, FOSL2, FPR1, FTH1, FTL, FUNDC2, FURIN, FXYD5, FYB1, G0S2, GABARAP, GABARAPL1, GADD45B, GAPDH, GAS7, GASK1B, GBP1, GBP2, GBP4, GBP5, GCA, GCH1, GCHFR, GDI2, GIMAP2, GIMAP4, GIMAP7, GK, GLIPR1, GLIPR2, GLRX, GM2A, GNAI3, GNAQ, GNG2, GNGT2, GNLY, GNS, GOLPH3, GPBAR1, GPCPD1, GPI, GPR137B, GPR65, GPX4, GRK6, GRN, GSN, GSTK1, GSTP1, GTF2I, GUCY1B1, GUSB, H1-4, H2AJ, H2AZ1, H3-3A, H4C3, HACD4, HAGH, HCAR3, HCFC1R1, HCK, HCLS1, HCST, HDAC1, HEBP1, HEBP2, HEG1, HES4, HEXA, HEXB, HHEX, HIF1A, HIGD1A, HINT1, HK1, HK3, HLA-B, HLA-C, HLA-DMA, HLA-DMB, HLA-DPA1, HLA-DPB1, HLA-DQA1, HLA-DQA2, HLA-DQB1, HLA-DRA, HLA-DRB1, HLA-DRB5, HLA-E, HMGB2, HMGN2, HMOX1, HNMT, HNRNPA2B1, HNRNPDL, HPSE, HSBP1, HSH2D, HSP90AA1, HSP90AB1, HSP90B1, HSPA8, HSPB1, HSPH1, HYCC1, ICAM1, ICAM2, ICAM4, ID2, IDH2, IDH3A, IER2, IER3, IER5, IFI27L2, IFI30, IFI35, IFI44L, IFI6, IFIT2, IFIT3, IFITM1, IFITM2, IFITM3, IFNGR2, IFRD1, IFT57, IGF2R, IKZF1, IL10RB, IL12RB1, IL13RA1, IL17RA, IL18, IL1B, IL1RN, IL21R, IL27RA, IL32, IL3RA, IL4R, IL6R, IL6ST, IL7R, IMPDH2, INPPL1, INSIG1, IRF1, IRF2, IRF2BP2, IRF7, IRS2, ISG15, ITGA4, ITGA5, ITGAE, ITGAL, ITGAM, ITGAX, ITGB1, ITPK1, ITPRIP, ITSN2, IVD, IVNS1ABP, JAML, JARID2, JPT1, JUN, JUNB, JUND, KCTD12, KDM1B, KDM6B, KDM7A, KIAA0319L, KLF10, KLF2, KLF3, KLF4, KLF6, KMO, KNDC1, KRAS, KRTCAP2, LAIR1, LAMTOR1, LAPTM4A, LAT2, LBR, LCP1, LCP2, LDHA, LDHB, LFNG, LGALS1, LGALS2, LGALS3, LGALS8, LGALS9, LILRA1, LILRA2, LILRA5, LILRB1, LILRB2, LIMD1, LIMD2, LIMS1, LIPA, LMBRD1, LNPEP, LOC102724023, LPAR6, LPCAT2, LPCAT3, LPGAT1, LRMDA, LRP1, LRRC25, LSP1, LST1, LTB, LTB4R, LY6E, LY86, LYL1, LYN, LYNX1, LYPD2, LYST, LYZ, M6PR, MACF1, MAD1L1, MAFB, MAGED2, MAN1A2, MAP2K3, MAP3K8, MAP4K2, MAPK14, MAPKAPK3, MARCKS, MARCKSL1, MAT2B, MBD4, MBOAT7, MCEMP1, MCL1, MCOLN1, MCTP1, ME2, MED11, MEGF9, MERTK, METTL9, MGAT4A, MGLL, MGST1, MGST2, MICAL1, MICOS10, MID1IP1, MIDN, MIF4GD, MLKL, MLXIP, MNDA, MOB1A, MORF4L1, MOV10, MPC1, MPDU1, MPEG1, MPST, MRPL13, MRPL18, MRPL33, MRPS18B, MRPS24, MRPS28, MRPS35, MS4A4A, MS4A6A, MS4A7, MSL1, MSN, MSR1, MSRB1, MT1X, MT2A, MTDH, MTHFD2, MTHFS, MTPN, MTSS1, MTX1, MVP, MX1, MXD1, MXD3, MYADM, MYD88, MYL12A, MYL12B, MYO1G, MYOF, MZT1, NAA10, NAAA, NAIP, NAMPT, NAP1L1, NBPF26, NCF1, NCF4, NCKAP1L, NCOA3, NDFIP1, NDUFA13, NDUFA3, NDUFA5, NDUFA6, NDUFB11, NDUFB9, NDUFV2, NECAP2, NEDD9, NEURL1, NFAM1, NFATC1, NFE2, NFKB2, NFKBIA, NFKBIB, NFKBID, NFKBIZ, NHERF1, NICOL1, NINJ1, NKG7, NKTR, NLRP1, NLRP12, NLRP3, NME2, NOC2L, NOP53, NOTCH4, NPC2, NPLOC4, NR1D1, NR4A1, NR4A2, NRG1, NRGN, NRM, NSMF, NUP214, NUTF2, OAS1, OAS2, OAS3, OAZ2, OGDH, OGFRL1, OSCAR, OST4, OSTF1, OTUB1, OTUD1, OXSR1, P2RX1, P2RY13, P4HB, PA2G4, PABPC4, PADI4, PAG1, PAIP2, PAPSS2, PARP1, PARP14, PARP8, PATL2, PCBP2, PCGF5, PCK2, PCMTD1, PDCD5, PDCL3, PDE4B, PDIA3, PDLIM5, PDLIM7, PECAM1, PEDS1, PER1, PFDN1, PFDN5, PFKFB3, PFKL, PFN1, PGD, PGK1, PHACTR1, PHB2, PHC2, PHF19, PHF21A, PHTF2, PICALM, PID1, PIEZO1, PIK3AP1, PIK3CG, PILRA, PIM3, PIP4P2, PITPNM1, PKM, PKN1, PLA1A, PLAAT3, PLAAT4, PLAC8, PLAGL2, PLAUR, PLBD1, PLD3, PLD4, PLEK, PLEKHJ1, PLEKHO1, PLIN2, PLK3, PLP2, PLSCR1, PLSCR3, PLXDC2, PLXND1, PMAIP1, PMVK, PNPLA2, PNPLA6, PNRC1, POLD4, POLE4, POLR2K, POLR2L, POMP, POU2F2, PPARGC1B, PPCDC, PPIB, PPIF, PPM1L, PPM1N, PPP1CA, PPP1R10, PPP1R15A, PPP2R3C, PRADC1, PRDX1, PRDX2, PRDX3, PRDX4, PRELID1, PRMT2IP, PRR5, PRR5L, PRRC2B, PSAP, PSENEN, PSMA1, PSMA2, PSMA3, PSMA4, PSMB8, PSMB9, PSMC2, PSMC3, PSMC4, PSME1, PSME2, PSTPIP1, PTAFR, PTCH2, PTGER4, PTGES3, PTGIR, PTGS2, PTP4A2, PTP4A3, PTPN1, PTPN12, PTPN6, PTPRC, PTPRE, PTRHD1, PTX3, PUF60, PXN, PYGL, QKI, QPCT, QSOX1, RAB10, RAB11FIP1, RAB20, RAB24, RAB27A, RAB29, RAB32, RAB37, RAB3D, RAB5C, RAB8A, RABAC1, RABGAP1L, RAC1, RAC2, RALB, RALY, RAN, RAP1B, RAP1GAP2, RAP2C, RARA, RASA1, RASAL3, RASGEF1B, RASGRP2, RASSF2, RASSF3, RASSF4, RASSF5, RBBP7, RBBP8, RBIS, RBKS, RBM3, RBM47, RBP7, RBX1, RCC1, REL, RELB, RELT, RETN, RFTN1, RGS19, RGS2, RHOA, RHOB, RHOC, RHOF, RHOG, RIGI, RIN1, RIN3, RIPK2, RIPOR2, RMC1, RNASE2, RNASE6, RNASEK, RNASET2, RNF13, RNF130, RNF141, RNF149, RNF19B, RNF213, RNF24, RNF5, RNH1, RNPEP, RP2, RRAS, RTL8A, RTN3, RUNX1, RUNX3, RXRA, S100A10, S100A11, S100A12, S100A4, S100A6, S100A8, S100A9, S1PR4, SAMSN1, SARAF, SARNP, SASH3, SAT1, SAT2, SCAND1, SCIMP, SCLT1, SCNM1, SCRN1, SDHD, SEC14L1, SEC61B, SECTM1, SELL, SELPLG, SERF2, SERP1, SERPINA1, SERPINB1, SERPINB9, SESN1, SESN3, SF3B4, SF3B5, SFMBT2, SFT2D2, SGK1, SGK3, SGPP1, SH2B2, SH2D1B, SH2D3C, SH3BGRL, SH3BGRL3, SH3BP1, SH3BP2, SH3KBP1, SH3RF1, SHISA5, SHTN1, SIDT2, SIGLEC10, SIRPA, SKIL, SKP1, SLAMF7, SLC16A3, SLC16A7, SLC1A5, SLC25A25, SLC25A37, SLC25A40, SLC25A5, SLC29A1, SLC2A3, SLC2A6, SLC31A2, SLC38A2, SLC39A1, SLC40A1, SLC44A1, SLC44A2, SLC66A3, SLC7A7, SLC8A1, SLC9A8, SLC9A9, SLCO3A1, SLIRP, SMARCD3, SMDT1, SMIM26, SMIM3, SMPDL3A, SNAP23, SNAP29, SNAPC3, SNAPC5, SNN, SNRPB, SNRPD2, SNRPG, SNX18, SNX20, SNX5, SNX9, SOCS3, SOD1, SOD2, SORL1, SOX4, SP110, SPECC1, SPI1, SPN, SPRYD3, SQOR, SQSTM1, SRD5A3, SREK1IP1, SRI, SRP9, SRSF5, SSBP4, SSR4, ST3GAL5, STAB1, STAT1, STAT3, STING1, STIP1, STK10, STX11, STXBP2, SULT1A1, SUMF2, SVIL, SWAP70, SYK, SYNGR2, SYTL1, TACC3, TADA3, TAF10, TAGAP, TAGLN, TAGLN2, TALDO1, TAOK3, TATDN3, TBC1D10A, TBC1D10C, TBC1D14, TBC1D22A, TBC1D8, TBCB, TBCD, TBL1X, TBXAS1, TCEA1, TCF7L2, TCIRG1, TCP1, TCTA, TES, TESC, TET3, TFEC, TGFBI, THAP2, THBS1, TICAM1, TIGAR, TIMP1, TIMP2, TKT, TM9SF2, TMA7, TMBIM1, TMBIM4, TMC6, TMEM107, TMEM134, TMEM167A, TMEM170B, TMEM176A, TMEM176B, TMEM205, TMEM219, TMEM59, TMEM71, TMEM91, TMEM9B, TMPO, TMSB10, TMSB4X, TNF, TNFAIP2, TNFAIP3, TNFAIP6, TNFRSF14, TNFRSF1B, TNFRSF8, TNFSF10, TNFSF13B, TNNI2, TOM1, TOMM7, TPCN1, TPGS1, TPM3, TPM4, TPMT, TPPP3, TPT1, TRABD, TRAPPC5, TREM1, TRIB1, TRIM14, TRIM69, TRIOBP, TRMT1, TRPV2, TSC22D2, TSC22D3, TSEN34, TSPAN14, TSPAN32, TSPO, TSTD1, TTC7A, TTYH2, TTYH3, TUBA1A, TUBA1B, TUBB, TUBB4B, TXN, TXNIP, TYK2, TYMP, TYROBP, UBALD2, UBASH3B, UBB, UBC, UBE2A, UBE2D1, UBE2J1, UBE2L6, UBE2N, UBE2V1, UBR4, UBXN1, UCP2, UHMK1, ULK2, UNC119, UNC93B1, UQCR11, UQCRB, UQCRH, UQCRQ, USF2, USP15, UTRN, VAMP5, VASP, VAV1, VCAN, VDAC1, VIM, VMA22, VMO1, VNN2, VPS29, VPS35, VSIR, WARS1, WASF2, WASHC3, WDR1, WDR11, WDR74, WSB1, XAF1, XBP1, XRCC6, YBX1, YBX3, YIF1A, YME1L1, YPEL3, YWHAH, YWHAZ, ZBED11, ZBTB10, ZBTB7A, ZEB2, ZFAND5, ZFAND6, ZFP36, ZFP36L1, ZFP36L2, ZFR, ZFY, ZNF217, ZNF267, ZNF296, ZNF428, ZNF467, ZNF703, ZNF706
Column: 42003_2023_5420_MOESM11_ESM.xlsx-Supplementary_Data_8-Unnamed_6
Caption: non-classical monocytes (NCM) expressed more FCGR3A (Fig. 4g–i, Supplementary Fig. 11a, b, Supplementary Data **8**)  Supplementary Data 8-11

Genes (176): ACY3, AKNA, ALG12, ANKRD13D, ARAP1, ARID3A, ASTL, ATP2B4, ATP6V1E2, AZIN2, B9D2, BAHCC1, BAIAP2, C1orf35, CABP4, CCDC12, CCDC134, CCDC88C, CD247, CDC42EP3, CDCA4, CEND1, CETP, CHAF1A, CIAO3, CKS1B, CLDN9, CORO6, CRABP2, CSF1, CSNK1D, CTDSP1, CXXC5, CYFIP2, CYRIA, DENND3, DGAT1, DNASE1L1, DPM2, DTX1, EEIG1, ETF1, ETS1, FAM43A, FKBP2, FNTB, FURIN, FXYD6, GADD45B, GAL3ST4, GAS2L1, GFOD1, GLG1, GPR84, GRAP2, HAPSTR1, HEMK1, HES4, HES7, HIC1, HLA-DQA1, HLA-DQB1, HOXA4, HOXB3, ICAM5, IKZF1, IL10, INAFM1, ITPRIP, JARID2, KCNA3, KCP, KIF22, KIF2C, KLRC4, LAPTM5, LCN12, LDLR, LENG9, LEPROTL1, LILRA4, LITAF, LRRC63, LTK, LYN, LYSMD1, MAP2K1, MAPK11, MAPK12, MATCAP1, MBNL1, MDK, MEF2D, METRNL, MPZL3, MYBPC3, NAIF1, NATD1, NCOR2, NDRG1, NLRC5, NR2F6, NR4A1, NRARP, NRXN2, NTRK1, PCNX3, PCYT2, PEDS1, PGAM2, PIK3R2, PILRB, PIP4K2A, PNMT, POLR2E, PRMT7, PRR7, PTGER1, PTPN18, PXN, PYGM, RAPGEF1, RFT1, RRP12, SBNO2, SELP, SEMA7A, SERPINB9, SETD1B, SH2B3, SH3BP1, SH3RF3, SLC12A4, SLC25A25, SLC25A45, SLC26A1, SLC35E1, SLC43A2, SLC67A1, SLC7A5, SNX32, SPTBN5, SRMS, SRRM5, SSH3, STK17A, SYCE3, SYT5, TCF7, TLE5, TLR9, TMBIM4, TMEM154, TMEM259, TMIGD2, TMPRSS3, TNFRSF18, TNFSF9, TOX2, TPBGL, TSPOAP1, TTC21A, TTC39C, UBE2O, UNC45B, UPK3A, VPS9D1, WIPF1, ZBTB16, ZBTB4, ZBTB47, ZBTB7A, ZEB2, ZMYND10, ZNF414, ZNF512B
Column: 42003_2023_5420_MOESM11_ESM.xlsx-Supplementary_Data_10-Supplementary_Data_10_DORC_genes
Caption: non-classical monocytes (NCM) expressed more FCGR3A (Fig. 4g–i, Supplementary Fig. 11a, b, Supplementary Data **8**)  Supplementary Data 8-11

Genes (7): FOS, JUNB, NFKB1, NFKB2, RELB, SPI1, SPIB
Column: 42003_2023_5420_MOESM11_ESM.xlsx-Supplementary_Data_11-Supplementary_Data_11_Putative_gene_regulatory_network_in_BD
Caption: non-classical monocytes (NCM) expressed more FCGR3A (Fig. 4g–i, Supplementary Fig. 11a, b, Supplementary Data **8**)  Supplementary Data 8-11

Genes (164): AKNA, ALG12, ANKRD13D, ARAP1, ARID3A, ASTL, ATP2B4, ATP6V1E2, AZIN2, B9D2, BAHCC1, BAIAP2, C1orf35, CABP4, CCDC12, CCDC134, CCDC88C, CD247, CDC42EP3, CDCA4, CEND1, CETP, CHAF1A, CIAO3, CKS1B, CLDN9, CORO6, CRABP2, CSF1, CSNK1D, CTDSP1, CXXC5, CYFIP2, CYRIA, DENND3, DGAT1, DNASE1L1, DPM2, DTX1, EEIG1, ETF1, ETS1, FAM43A, FKBP2, FNTB, FURIN, FXYD6, GADD45B, GAL3ST4, GAS2L1, GFOD1, GLG1, GPR84, GRAP2, HAPSTR1, HEMK1, HES4, HES7, HIC1, HLA-DQA1, HLA-DQB1, HOXA4, HOXB3, ICAM5, IKZF1, IL10, INAFM1, ITPRIP, KCNA3, KCP, KIF2C, KLRC4, LAPTM5, LCN12, LDLR, LENG9, LEPROTL1, LITAF, LRRC63, LTK, LYN, LYSMD1, MAP2K1, MAPK11, MAPK12, MBNL1, MEF2D, METRNL, MPZL3, MYBPC3, NAIF1, NATD1, NCOR2, NDRG1, NLRC5, NR2F6, NR4A1, NRARP, NTRK1, PCNX3, PCYT2, PEDS1, PGAM2, PIK3R2, PILRB, PIP4K2A, PNMT, POLR2E, PRMT7, PRR7, PTGER1, PXN, PYGM, RAPGEF1, RFT1, RRP12, SBNO2, SEMA7A, SERPINB9, SETD1B, SH2B3, SLC12A4, SLC25A25, SLC25A45, SLC26A1, SLC35E1, SLC43A2, SLC67A1, SLC7A5, SPTBN5, SRMS, SRRM5, SSH3, STK17A, SYCE3, SYT5, TCF7, TLE5, TLR9, TMBIM4, TMEM154, TMEM259, TMIGD2, TMPRSS3, TNFRSF18, TNFSF9, TOX2, TPBGL, TSPOAP1, TTC21A, TTC39C, UBE2O, UNC45B, UPK3A, VPS9D1, WIPF1, ZBTB16, ZBTB4, ZBTB47, ZBTB7A, ZEB2, ZMYND10, ZNF414, ZNF512B
Column: 42003_2023_5420_MOESM11_ESM.xlsx-Supplementary_Data_11-Unnamed_1
Caption: non-classical monocytes (NCM) expressed more FCGR3A (Fig. 4g–i, Supplementary Fig. 11a, b, Supplementary Data **8**)  Supplementary Data 8-11

Paper: PMC10582193 (part 3 of 5)
